Source: Rummagene, which extracts columns of genes from supplementary tables. Genes are given as human symbols even where the study used another organism, and not in the table's order.

Genes (34): FH, POT1, MUTYH, DICER1, FLCN, VHL, RB1, SDHA, MITF, BAP1, RET, ATM, SDHB, APC, CHEK2, BARD1, BRCA2, PALB2, BRIP1, PTCH1, NF1, HOXB13, BRCA1, NBN, NTHL1, RAD51C, BLM, FANCC, TP53, MSH3, RAD51D, SPINK1, CDKN2A, LZTR1
Column: v1.xml-Table_1-Gene

Paper: PMC13520638
